Paper: PMC5386735
Gene lists read by software from the paper's tables and supplementary files (Rummagene). Names were converted to human gene symbols, whatever the organism studied; row order is not kept.

Column: oncotarget-08-19934.nxml--CDK6
Caption: comparison with β-actin expression. The primer sequences used for qRT-PCR are listed in Table **1**  Amplify CDK6 primer and real-time PCR primernameCDK6CDH3CDC25AE2F1E2F3P16
Genes (5): CBX3, CCND1, CCNE1, CDK2, CDK4

Column: oncotarget-08-19934.nxml--Unnamed_2
Caption: comparison with β-actin expression. The primer sequences used for qRT-PCR are listed in Table **1**  Amplify CDK6 primer and real-time PCR primernameCDK6CDH3CDC25AE2F1E2F3P16
Genes (6): CDC25A, CDH3, CDK6, CDKN2A, E2F1, E2F3
